Paper: PMC8963903
Gene lists read by software from the paper's tables and supplementary files (Rummagene). Names were converted to human gene symbols, whatever the organism studied; row order is not kept.

Column: DataSheet1.docx-1-Genes
Caption: Click here for additional data file
Genes (13): LAGE3, TNFAIP6, FABP4, ADIPOQ, IDO1, SOX9, CCL8, COL2A1, CCL2, CCL7, PPARG, HGF, GAPDH
